Source: Rummagene, which extracts columns of genes from supplementary tables. Genes are given as human symbols even where the study used another organism, and not in the table's order.

Genes (9): HLA-DPA1 HLA-DPB1 HLA-DQA1 HLA-DQB1 HLA-DRA HLA-DRB1 HLA-DRB3 HLA-DRB4 HLA-DRB5
Column: 1471-2105-11-568.nxml--Gene
Caption: cells (APCs) and can display peptides derived from exogenous antigens to CD4+ T cells [**1**]  Overview of human MHC class II loci, allele and polymorphismHLA-DPA1HLA-DPB1HLA-DQA1HLA-DQB1HLA-DRAHLA-DRB1HLA-DRB2HLA-DRB3HLA-DRB4HLA-DRB5HLA-DRB6HLA-DRB7HLA-DRB8HLA-DRB9

Paper: PMC2998531
